Paper: PMC4821859
Source: Rummagene, which extracts columns of genes from supplementary tables. Genes are given as human symbols even where the study used another organism, and not in the table's order.

Column: fgene-07-00047.nxml--Locus
Caption: two to five-fold increases in target gene expression in endogenous loci (SOX2, KLF4) in HEK29**3**  Neuronal target loci: gene expressionmiR-218-1; miR-218-2***NTF3FosbNeurog2, Grm2+27 other neuronal genesFXNHTTCACNA1CGDNF
Genes (5): CACNA1C, FXN, GDNF, HTT, NTF3
